Paper: PMC4325332
Gene lists read by software from the paper's tables and supplementary files (Rummagene). Names were converted to human gene symbols, whatever the organism studied; row order is not kept.

Column: srep08421.nxml--Gene_name
Caption: at least three peptides. The enzymatic alterations caused by HBV replication are shown in **Table 1**  Enzymes significantly changed between HepG2.2.15 and HepG2 cellsALDOCGPIENO1PGK1TPI1SDHBMDH2CSPGM1PGDNAGKHPDFAH
Genes (13): SDHB, TPI1, PGM1, FAH, PGD, ENO1, MDH2, CS, PGK1, NAGK, HPD, GPI, ALDOC
